Paper: PMC6611767
Source: Rummagene, which extracts columns of genes from supplementary tables. Genes are given as human symbols even where the study used another organism, and not in the table's order.

Column: 41467_2019_10877_MOESM6_ESM.xlsx-Supplementary_Dataset_4-Unnamed_2
Caption: cancer gene mutations and copy number variations during early carcinogenesis. As shown in Fig. **4**  Supplementary Data 4
Genes (28): APC ARID1A ATM BRAF BTK CDKN2A CREBBP EGFR EPHA5 ERBB2 ERBB4 FBXW7 HERC2 IL7R JAK3 KLF4 KRAS LRP1B MET NT5C2 PDGFRA PIK3CA PML RBM10 RIT1 SMO STK11 TP53
